Gene lists read by software from the paper's tables and supplementary files (Rummagene). Names were converted to human gene symbols, whatever the organism studied; row order is not kept.

Genes (14): TNF CD33 CXCL12 HFE CCR2 NFE2L2 CX3CR1 CCL3 APOE HEPH MBL2 CCL2 BDNF IL6
Column: v1.xml-Table_2-Gene; v1.xml-Table_5-Unnamed_0

Paper: PMC7442707
